Paper: PMC10044603
Gene lists read by software from the paper's tables and supplementary files (Rummagene). Names were converted to human gene symbols, whatever the organism studied; row order is not kept.

Column: animals-13-01097.nxml--Unnamed_0
Caption: wheat has the highest correlation than any of these chemical characteristics with NE content (**Table 5**)  Pearson correlation coefficient between NE and AME, conventional composition of wheat samplesNEAMECPCFNDFADFEEAshBulk weight
Genes (5): CP, NRG1, HSD11B2, CFTR, ELANE
